Paper: PMC5006166 (part 10 of 26)
Source: Rummagene, which extracts columns of genes from supplementary tables. Genes are given as human symbols even where the study used another organism, and not in the table's order.

Column: srep32404-s2.csv--gene_11
Caption: Supplementary Information
Genes (2353): AADAC, ABCA1, ABCA12, ABCA13, ABCA4, ABCA7, ABCB11, ABCB5, ABCC5, ABCC6, ABCC9, ABCF1, ABCF2, ABCG2, ABHD16A, ABHD17C, ABI3BP, ABLIM1, ABLIM3, ABO, ABRAXAS2, ABTB2, ACAD11, ACAN, ACBD6, ACO1, ACOT9, ACSM1, ACSS1, ACTG1, ACTN4, ACVR1, ADA2, ADAM12, ADAM19, ADAM22, ADAM23, ADAM28, ADAM32, ADAMTS12, ADAMTS16, ADAMTS17, ADAMTS18, ADAMTS6, ADAMTSL1, ADAMTSL3, ADARB1, ADCY10, ADCY8, ADCY9, ADGRD1, ADGRF1, ADGRF5, ADGRL2, ADGRL3, ADPRS, ADRA1A, ADRA1D, AEBP1, AFAP1, AFG2B, AGBL1, AGBL3, AGBL4, AGPAT1, AGTR1, AGTR2, AHCYL2, AHI1, AHRR, AIF1, AIFM2, AIG1, AJAP1, AK5, AKAP1, AKAP12, AKAP13, AKAP19, AKAP7, AKAP9, AKNA, AKNAD1, AKR1C3, ALCAM, ALDH1A2, ALDH1L1, ALDH2, ALDH9A1, ALG14, ALG6, ALG8, ALK, ALKBH8, ALOX15, ALPK1, ALPL, ALX4, ANGPT1, ANGPTL4, ANK1, ANK3, ANKLE1, ANKRD11, ANKRD12, ANKRD17, ANKRD22, ANKRD44, ANKRD6, ANKS1A, ANKS1B, ANO2, ANO3, ANPEP, ANXA11, ANXA4, ANXA5, ANXA6, ANXA9, AOX1, AP1G1, AP1S3, APBB1IP, APCDD1, APEH, APLP2, APOBEC3H, APOBEC4, APOC1, APOLD1, APOM, APTX, AQR, ARG1, ARHGAP10, ARHGAP15, ARHGAP20, ARHGAP24, ARHGAP26, ARHGAP31, ARHGAP35, ARHGAP42, ARHGEF10, ARHGEF18, ARHGEF28, ARID1B, ARID3A, ARID5B, ARK2C, ARL15, ARL8B, ARMC9, ARMH4, ARNT2, ARPC5, ARVCF, ASAP1, ASPA, ASPH, ASXL3, ATCAY, ATE1, ATF7, ATG5, ATL1, ATM, ATOH7, ATP10A, ATP11A, ATP13A4, ATP2B4, ATP2C2, ATP6V0A4, ATP6V1B1, ATP6V1C2, ATP8A1, ATP8B1, ATP9A, ATXN1, ATXN2L, AUH, AVEN, AVL9, AXIN1, B4GALNT3, BABAM1, BACE2, BACH1, BACH2, BAG6, BAIAP2, BAIAP2L1, BANK1, BANP, BARX1, BARX2, BAZ1A, BAZ1B, BAZ2B, BBOX1, BBS9, BCAP29, BCAR1, BCAS1, BCAS3, BCAT1, BCL11A, BCL2, BCL2L11, BCO2, BCR, BEAN1, BEND5, BEND7, BFSP2, BICD1, BID, BIN2, BLK, BLMH, BLTP1, BLTP3A, BMAL1, BMAL2, BMP5, BMP6, BMPER, BMPR1A, BNC2, BORCS7, BORCS8, BPIFA1, BPIFA3, BPIFC, BRAP, BRD2, BRINP2, BRINP3, BRIP1, BSN, BTBD10, BTBD9, BTN3A2, BTNL2, BTRC, C12orf42, C12orf56, C12orf75, C14orf132, C14orf39, C17orf78, C1QTNF6, C1QTNF7, C1orf159, C1orf174, C22orf31, C2CD2, C6orf15, C6orf47, C6orf58, C7, C8B, C8orf34, CA10, CAB39L, CABS1, CACNA1A, CACNA1C, CACNA1E, CACNA2D1, CACNA2D2, CACNA2D3, CACNB1, CACNB2, CACNB4, CACNG2, CADM2, CADM3, CADPS, CALCA, CALCR, CALD1, CALHM4, CALN1, CAMK1G, CAMK2B, CAMK2D, CAMK4, CAMKK1, CAMKMT, CAMSAP1, CANX, CAPN14, CAPN2, CAPN7, CAPSL, CARD9, CARMIL1, CASP8, CASP8AP2, CASQ2, CAST, CASZ1, CATSPER3, CAV2, CBX7, CCDC102A, CCDC148, CCDC170, CCDC3, CCDC33, CCDC38, CCDC69, CCDC81, CCDC83, CCDC91, CCHCR1, CCM2, CCND1, CCND3, CCNY, CCR2, CD160, CD163, CD163L1, CD200, CD247, CD276, CD2AP, CD44, CD53, CD55, CD6, CD80, CDC37, CDC42, CDC42BPA, CDC42BPB, CDC42BPG, CDC42SE1, CDCA7L, CDCP1, CDH10, CDH12, CDH13, CDH15, CDH2, CDH23, CDH26, CDH4, CDH5, CDH8, CDH9, CDK10, CDK12, CDK14, CDK5RAP1, CDK5RAP2, CDK6, CDK8, CDKAL1, CDKN1B, CDKN2A, CDKN2B, CDSN, CDYL, CEACAM20, CELA1, CELF2, CELSR1, CEMIP, CEMIP2, CENPP, CENPQ, CEP112, CEP152, CEP57L1, CEP89, CEP95, CERS6, CES1, CES5A, CETP, CFAP44, CFAP47, CFAP58, CFAP65, CFAP77, CFB, CFDP1, CFH, CFHR3, CHEK2, CHMP4C, CHN1, CHN2, CHRM3, CHRM5, CHRNA1, CHRNA3, CHRNA5, CHRNA6, CHRNG, CHST11, CHST15, CHST3, CHST8, CIITA, CILK1, CILP2, CISD1, CKM, CLASP2, CLCN6, CLDN10, CLDN14, CLDN2, CLEC12B, CLEC16A, CLEC4M, CLPTM1L, CLSTN2, CLTCL1, CLU, CLYBL, CMIP, CMTM8, CMTR1, CNDP2, CNGB3, CNNM2, CNOT1, CNOT2, CNPY3, CNTN1, CNTN5, CNTN6, CNTNAP2, CNTNAP5, COA8, COG3, COG5, COL11A1, COL11A2, COL12A1, COL13A1, COL17A1, COL19A1, COL1A2, COL22A1, COL25A1, COL26A1, COL27A1, COL28A1, COL2A1, COL4A1, COL4A2, COL4A3, COL5A1, COL8A2, COL9A3, COLEC12, COMMD1, COMMD10, CORIN, CORO7, COTL1, COX7B2, CPAMD8, CPB1, CPEB4, CPLX2, CPM, CPN1, CPNE4, CPNE7, CPNE9, CPQ, CPS1, CPT1A, CPVL, CRACR2A, CRB1, CREB3L2, CREB5, CREBL2, CRMP1, CRP, CRTC1, CRTC3, CRX, CRYAA, CRYL1, CSF1R, CSGALNACT1, CSMD2, CSMD3, CSNK2A1, CSNK2A2, CSRNP3, CST2, CSTA, CTDSPL, CTIF, CTNNA2, CTNNBL1, CTNND2, CTSH, CUL9, CUX1, CUX2, CWH43, CXADR, CYB5B, CYP1B1, CYP27C1, CYP2C19, CYP2C8, CYP4F22, CYP4F8, CYP7B1, CYRIB, CYTH1, DAAM1, DAB1, DAB2, DAGLA, DAP, DAPK1, DARS1, DBN1, DBNDD1, DBNL, DCBLD1, DCC, DCDC1, DCDC2, DCHS1, DCHS2, DCLK1, DCLK2, DCLK3, DCP1B, DCST1, DCSTAMP, DCT, DCUN1D5, DDR1, DDRGK1, DDX31, DEF8, DEFB125, DENND10, DENND1A, DENND1B, DENND2A, DENND3, DENND4A, DEPDC5, DERA, DGKB, DGKH, DGKQ, DHODH, DHRS3, DHX16, DIDO1, DIO1, DIP2C, DKK2, DKK3, DLC1, DLGAP1, DMPK, DNAAF10, DNAAF9, DNAH10, DNAH11, DNAH3, DNAH8, DNAH9, DNAJC16, DNAJC24, DNAJC6, DNASE2B, DNER, DNM3, DNMT3B, DNTTIP1, DOCK1, DOCK3, DOCK4, DOCK7, DOCK8, DOCK9, DOT1L, DPEP1, DPF3, DPH2, DPP10, DPP8, DPY30, DPYD, DPYSL2, DRAM1, DRD2, DRGX, DROSHA, DSCAM, DSCAML1, DSE, DSTYK, DTHD1, DTNB, DTWD2, DTX4, DUS4L, DUSP14, DUXA, DYM, DYNC1I1, DYNC2H1, DYSF, DZANK1, E2F1, E2F3, EBF1, EBF3, EBF4, EFCAB11, EFCAB14, EFCAB6, EFEMP1, EFHC2, EHMT1, EIF2AK1, EIF2B3, EIF2S1, EIF3A, EIF3F, EIF3K, EIF3L, EIF4G1, ELAVL4, ELF1, ELL, ELMO1, ELP1, EMC8, EMILIN2, EML2, EML6, ENAH, ENPEP, ENPP3, EPHA5, EPHX1, EPO, EPSTI1, ERAP2, ERBB3, ERBB4, ERCC4, ERCC5, ERG, ERGIC1, ERICH1, ERO1A, ERO1B, ERP44, ESPL1, ESR1, ESRRG, ETFB, ETS1, ETV6, EXOC1, EXOC4, EXOSC2, EXT1, EYA1, EYA4, EYS, F13A1, F2, FA2H, FADS1, FAM110B, FAM124B, FAM135B, FAM13A, FAM149A, FAM184B, FAM217A, FAM227B, FAM234A, FAM3C, FANCA, FARP1, FARS2, FARSA, FASTKD2, FAT1, FAT3, FAT4, FBLIM1, FBLN1, FBN2, FBXL17, FBXL20, FBXL22, FBXO11, FBXO15, FBXO21, FBXO38, FBXO42, FDFT1, FECH, FEN1, FER, FERRY3, FGD6, FGF10, FGF12, FGF13, FGF14, FGF7, FGG, FGGY, FHIT, FHOD3, FKBP6, FKTN, FLACC1, FLNB, FLOT1, FLT1, FMN1, FMN2, FMNL2, FN1, FNBP1L, FNDC3B, FOCAD, FOLR1, FOS, FOXE1, FOXN3, FOXP1, FOXP2, FRA10AC1, FREM1, FREM2, FRMD3, FRMD6, FRMPD4, FRY, FSTL4, FUBP3, FUT2, FUT7, FXYD1, FXYD3, G6PD, GABBR1, GABBR2, GABRB1, GABRB3, GABRG3, GABRP, GABRR2, GADL1, GAL, GALNT10, GALNT13, GALNT14, GALNT17, GALNT18, GALNT3, GALNT5, GALNTL5, GALP, GAREM1, GARIN2, GAS7, GATA3, GATAD2A, GATAD2B, GBE1, GCKR, GDF5, GEMIN7, GET1, GFAP, GFM1, GFOD1, GFRA1, GGT1, GIGYF1, GJB2, GK, GLI2, GLIPR2, GLIS2, GLIS3, GLT1D1, GLT8D1, GLT8D2, GMDS, GNA12, GNA14, GNA15, GNAI1, GNAO1, GNAS, GNG7, GNL3, GOLGA1, GOLGA3, GOLGA8H, GOLGB1, GP1BA, GP6, GPA33, GPALPP1, GPANK1, GPC6, GPLD1, GPM6A, GPR156, GPR158, GPR160, GPR176, GPR183, GPR19, GPR35, GPR37, GPR65, GRAMD1B, GRB10, GREB1, GREM2, GRIA4, GRID2, GRIK1, GRIK2, GRIN2A, GRIN2B, GRIN3A, GRIP1, GRK4, GRK5, GRK6, GRM1, GRM4, GRM5, GRM7, GRM8, GRXCR1, GSAP, GSDMA, GSDMB, GSDME, GSG1, GSG1L, GSTA4, GSTM1, GTF2F1, GTF2H1, GTF2H4, GUCY1A1, GUCY1A2, GYPC, HAL, HAO1, HAPLN1, HAUS1, HBA1, HBB, HBG1, HBZ, HDAC4, HDAC7, HDAC9, HECW1, HFE, HHLA2, HIBADH, HIC2, HIF1AN, HIF3A, HINT3, HIP1, HIRA, HIVEP1, HIVEP3, HK2, HKDC1, HLA-B, HLA-C, HLA-DOB, HLA-DPA1, HLA-DPB1, HLA-DQA2, HLA-DQB1, HLA-DRA, HLTF, HMCN1, HNF1A, HNF1B, HNF4G, HNRNPAB, HPR, HPSE, HROB, HS3ST3A1, HS6ST3, HSD11B1, HSD17B12, HSDL2, HSF2, HSP90AA1, HSPA14, HSPA1B, HSPA1L, HSPB8, HSPE1-MOB4, HTR1E, HTR4, HTT, HUNK, HYCC1, HYKK, IBSP, ICA1, ICAM1, ICAM3, ICAM5, IDO2, IFIT1B, IFNGR1, IFNL3, IFNLR1, IFRD1, IFT74, IFT80, IGF2BP1, IGF2R, IGLL1, IGSF21, IKZF2, IKZF3, IL10, IL12B, IL12RB2, IL13, IL17F, IL17RA, IL17RC, IL17RD, IL17REL, IL18, IL18R1, IL1RAP, IL21R, IL26, IL2RA, IL2RB, IL33, IL33R, IL38, IL40, IL5RA, IL6R, IL7R, ILDR1, ILF2, ILF3, ILRUN, IMMP2L, IMPG2, INAVA, INO80, INPP4B, INPP5A, INPP5B, INSIG2, INSR, INTS11, INTS13, IP6K3, IPCEF1, IPO11, IPO8, IQGAP2, IQSEC1, IQSEC3, IRAG1, IRAG2, IRAK3, IRAK4, IREB2, IRF4, IRF5, IRS1, ISG20, ISM1, ITCH, ITFG1, ITGA1, ITGA3, ITGA4, ITGA8, ITGA9, ITGAM, ITGAX, ITIH1, ITIH3, ITIH5, ITPA, ITPK1, ITPKB, ITPR1, ITPR3, ITPRID1, ITPRID2, IVD, IZUMO1, JAKMIP1, JAKMIP3, JAML, JMJD4, JPH1, JPH3, KANK1, KANSL1L, KAT2B, KAZN, KBTBD12, KCNAB1, KCNAB2, KCNB1, KCNB2, KCND2, KCND3, KCNG2, KCNH1, KCNH8, KCNIP1, KCNIP4, KCNJ6, KCNK10, KCNK12, KCNK17, KCNK2, KCNMA1, KCNMB3, KCNN3, KCNQ1, KCNQ3, KCNQ4, KCNQ5, KCNT2, KCNU1, KCTD10, KCTD16, KDM1A, KHDRBS2, KIAA0319L, KIAA1217, KIAA1549L, KIAA1671, KIAA1958, KIF13B, KIF16B, KIF1B, KIF20B, KIF26B, KIF6, KIFC3, KIRREL1, KIRREL3, KITLG, KIZ, KLF12, KLF5, KLHL22, KLHL29, KLHL32, KLHL33, KMT5C, KPNA5, KRT1, KRT33A, KSR2, KYNU, L3MBTL4, LACTB2, LAMA1, LAMA2, LAMB1, LAMC2, LARGE1, LARP6, LCOR, LCT, LDB2, LDLRAD4, LEKR1, LEMD2, LEPROTL1, LGALS13, LGMN, LGR4, LHFPL2, LHFPL3, LHFPL5, LHFPL6, LILRB4, LIMCH1, LIN28A, LIN7C, LINGO2, LIPC, LLGL1, LMBRD2, LMTK1, LNX2, LOXL1, LPAR1, LPCAT1, LPIN2, LPP, LRBA, LRIG1, LRP1, LRP2, LRP5, LRPAP1, LRRC18, LRRC2, LRRC20, LRRC31, LRRC34, LRRC4C, LRRC69, LRRC7, LRRIQ4, LRRK2, LRRTM4, LSM11, LSM4, LSP1, LSS, LST1, LTA, LTA4H, LTBP1, LTBP2, LTC4S, LTF, LUC7L, LUZP1, LXN, LY6G5B, LY6G6C, LY6G6F, LY6K, LYN, LYST, LZTR1, LZTS2, MACF1, MACROD2, MAD1L1, MAGI1, MAGI2, MAGI3, MAGOH, MAK, MAML2, MAMLD1, MAN1C1, MAOA, MAP2K5, MAP3K13, MAP3K7, MAP3K7CL, MAP3K8, MAP4K4, MAPK4, MAPKAP1, MAPT, MARK3, MARK4, MAST3, MAST4, MATN2, MBP, MBTPS2, MC1R, MCC, MCCC2, MCF2L, MCHR2, MCPH1, MCTP1, MCTP2, MDGA2, MECOM, MED13, MED24, MED27, MEF2C, MEF2D, MEGF9, MEOX2, METTL24, METTL2A, MFHAS1, MFN2, MGAT4C, MGAT5, MGAT5B, MGST2, MGST3, MIA2, MIA3, MICA, MICAL2, MICAL3, MIIP, MIMS1, MINDY4, MIS18BP1, MITF, MKKS, MKX, MLF1, MLLT10, MLX, MME, MMP17, MMP2, MMP20, MMP25, MMP26, MMS22L, MN1, MNAT1, MOB3B, MOB4, MOGAT1, MORC1, MPP4, MPRIP, MRAS, MRPL37, MRPL4, MRPL43, MRPL47, MRPL48, MRRF, MS4A6A, MSH2, MSH3, MSH5, MSI2, MSRA, MSRB3, MST1, MTAP, MTDH, MTF1, MTG1, MTHFS, MTMR3, MTURN, MTUS1, MTUS2, MTX1, MUC16, MUC21, MUC22, MUSK, MVB12A, MVB12B, MVK, MX2, MXI1, MXRA7, MYB, MYEF2, MYH14, MYH6, MYH7B, MYH9, MYLK, MYLK4, MYNN, MYO15A, MYO16, MYO18B, MYO19, MYO1D, MYO3B, MYO5A, MYO5B, MYOM2, MYPN, MYT1, NAA60, NAALADL2, NACA2, NACC2, NALCN, NALF1, NAP1L4, NAT8, NAV2, NBAS, NBEA, NCAM2, NCAPH2, NCK2, NCOA1, NCOA6, NCOA7, NCR3, NDC80, NDFIP1, NDP, NDST1, NDST4, NDUFA13, NDUFB6, NDUFB9, NDUFS4, NEDD4, NEDD4L, NEDD9, NEGR1, NELFE, NELL1, NELL2, NETO1, NF1, NFASC, NFATC2, NFIB, NFIC, NFKB1, NFKBIL1, NFRKB, NHS, NIBAN1, NID1, NIPA1, NIPAL4, NIPBL, NKAIN2, NKAIN3, NKX2-3, NLGN1, NLGN4X, NLRC5, NLRP1, NLRP11, NLRP13, NLRP9, NME8, NOD2, NOL4, NOL8, NOS1, NOX4, NPAS2, NPAS3, NPLOC4, NPRL3, NPSR1, NR3C2, NR5A2, NRG1, NRG3, NRG4, NRIP1, NRP1, NRP2, NRXN2, NRXN3, NSF, NT5DC1, NTM, NTMT1, NTN1, NTNG1, NTNG2, NTRK2, NTRK3, NUDCD1, NUDT17, NUGGC, NUP205, NUP210, NUP35, NUP37, NUP58, NUP62, NVL, NWD2, NXPE1, NXPE4, NXPH1, NXPH2, OARD1, OBP2A, OCA2, OLA1, OLFM3, OLFML2B, ONECUT3, OPCML, OPRM1, OPTN, OR10J1, OR12D3, OR2L13, OR4A15, OR51B2, OR51B5, OR51B6, OR51E2, OR51F1, OR51I1, OR52I2, OR8A1, OR9Q1, OSBP2, OSBPL10, OSBPL1A, OSBPL2, OSBPL3, OSBPL8, OSGIN1, OSM, OSMR, OSTM1, OTOG, OTOGL, OTUD3, P2RX7, P2RY12, P2RY2, P3H2, PAAF1, PACRG, PAG1, PALD1, PALM2AKAP2, PALS1, PANK1, PANX1, PAPPA, PAPSS1, PARD3, PARD3B, PARK7, PARP1, PARVA, PATJ, PAX8, PAX9, PBX1, PBX2, PCCA, PCDH11X, PCDH7, PCDH9, PCIF1, PCM1, PCMTD1, PCNP, PCNT, PCSK2, PCSK5, PCSK6, PDE10A, PDE1C, PDE3A, PDE4A, PDE4B, PDE4D, PDE6C, PDE6D, PDE7B, PDE8A, PDGFD, PDGFRL, PDILT, PDSS1, PDXDC1, PDZRN3, PDZRN4, PEBP4, PEX14, PEX5L, PFKP, PGBD1, PGLYRP3, PGR, PHACTR1, PHACTR2, PHACTR3, PHEX, PHF2, PHF20, PHRF1, PIAS2, PIEZO2, PIGQ, PIGU, PIK3CB, PIK3CG, PIP5K1B, PITPNC1, PITRM1, PIWIL4, PKD2, PKD2L1, PKIA, PKNOX2, PLA2G3, PLA2G4A, PLA2G4C, PLA2G4F, PLA2G6, PLAGL1, PLB1, PLCB1, PLCE1, PLCG2, PLCL1, PLCXD3, PLD5, PLEKHA6, PLEKHA7, PLEKHD1, PLEKHG1, PLEKHM1, PLEKHM3, PLK3, PLOD1, PLPP3, PLPPR1, PLS1, PLS3, PLXDC2, PLXNA2, PLXNA4, PMEPA1, PML, PNKD, PNO1, PNPLA3, PNPLA5, PNPLA6, POC1B, PODN, PODXL, POLQ, POLR1D, POLR1H, POLR3C, POP4, POPDC1, POU2AF1, POU2F1, POU2F3, POU5F1, PPA2, PPAN, PPARD, PPARGC1A, PPCDC, PPFIBP1, PPFIBP2, PPHLN1, PPIH, PPIL2, PPM1H, PPP1R12B, PPP1R18, PPP6R3, PPT1, PPT2, PRB2, PRCP, PRDM10, PRDM11, PRDM14, PRDM15, PRDM16, PRDM7, PREX2, PRICKLE1, PRICKLE2, PRIM2, PRKAR2B, PRKCA, PRKCQ, PRKG1, PRKN, PRL, PRMT1, PRMT7, PRMT8, PRNP, PROM1, PRPF18, PRR16, PRR5, PRR5L, PRRC2A, PRUNE1, PSCA, PSMB4, PSMD3, PSORS1C1, PSORS1C2, PTBP3, PTCH2, PTGER3, PTGES, PTGFR, PTGIR, PTGS2, PTHLH, PTPA, PTPDC1, PTPN11, PTPN14, PTPN2, PTPN21, PTPN9, PTPRE, PTPRG, PTPRJ, PTPRK, PTPRM, PTPRN2, PTPRR, PTPRS, PTPRT, PUM1, PVALEF, PXDNL, PXMP4, PYGL, PYROXD2, QSER1, QTGAL, R3HDM1, RAB14, RAB20, RAB3C, RAB40C, RAB4B, RAB5A, RAB6B, RABGAP1L, RAD21, RAD51B, RAI14, RALY, RAMP1, RANBP1, RANBP17, RANBP3L, RAP1GAP2, RAPGEF1, RARB, RARRES1, RASAL2, RASGEF1C, RASGRF1, RASGRF2, RASGRP3, RASL10B, RASSF5, RAVER1, RBFOX1, RBFOX2, RBL2, RBM11, RBM26, RBMS3, RBP1, RBP4, RCAN2, RCVRN, RDH5, RECQL, RELA, RELCH, RELN, REPS2, RERG, RFC2, RFT1, RFTN1, RFX2, RFX3, RGS12, RGS5, RGS6, RHBDL1, RHD, RHOG, RHPN2, RIC8B, RIIAD1, RIMS1, RING1, RIPK4, RIT1, RMDN2, RNF149, RNF150, RNF152, RNF181, RNF182, RNF212, RNF220, RNF43, RNF5, RNF7, RNGTT, RNLS, ROBO2, ROPN1, ROR1, ROR2, RORA, RORB, RORC, RPA3, RPE65, RPRD2, RPS11, RPS6KA2, RPS6KA5, RPTOR, RRBP1, RRM1, RSBN1, RSPH1, RSPH4A, RSPO2, RSRP1, RSU1, RTEL1, RTF2, RTP3, RUBCN, RUNDC3B, RUNX1, RUNX1T1, RUNX2, RWDD1, RXFP2, RXRB, RYR3, S1PR2, SAMD4A, SAMD9, SAMD9L, SAMM50, SAR1A, SASH1, SATB1, SATB2, SAXO1, SBF1, SBF2, SCAI, SCAND3, SCAPER, SCCPDH, SCD5, SCFD2, SCG3, SCGB1A1, SCHIP1, SCIN, SCML4, SCN2B, SCN3A, SCN7A, SCN8A, SCNN1B, SCTR, SCUBE1, SDC2, SDK1, SDK2, SEC23A, SECTM1, SEL1L3, SELENOW, SEMA3A, SEMA3C, SEMA3E, SEMA4G, SEMA5A, SEMA6B, SENP6, SERAC1, SERGEF, SERPINA1, SERPINB5, SERPINE2, SERPINE3, SETBP1, SEZ6L, SF3B1, SFMBT1, SFSWAP, SFTA2, SFTPD, SGCD, SGCZ, SGIP1, SGK1, SGMS1, SGPL1, SGSM1, SH3BP5, SH3GL2, SH3RF1, SH3TC1, SHANK2, SHISA6, SHKBP1, SHQ1, SHROOM3, SIAH3, SIM1, SIPA1L1, SIPA1L3, SIRT4, SIX6, SKAP1, SKIC2, SLAIN2, SLC10A7, SLC12A8, SLC12A9, SLC13A1, SLC13A3, SLC14A1, SLC14A2, SLC15A1, SLC15A4, SLC17A3, SLC17A5, SLC17A8, SLC19A3, SLC1A2, SLC22A1, SLC22A2, SLC22A3, SLC24A2, SLC24A3, SLC24A5, SLC25A37, SLC25A43, SLC26A3, SLC26A5, SLC26A9, SLC28A1, SLC29A3, SLC2A11, SLC2A13, SLC2A9, SLC30A6, SLC30A8, SLC34A1, SLC35D2, SLC35F1, SLC35F3, SLC35F4, SLC36A4, SLC38A7, SLC39A10, SLC39A11, SLC39A8, SLC45A2, SLC47A1, SLC4A4, SLC4A5, SLC5A11, SLC5A12, SLC67A1, SLC6A13, SLC6A17, SLC6A19, SLC6A20, SLC6A3, SLC6A5, SLC7A8, SLC7A9, SLC8A1, SLC8A3, SLC9A1, SLC9A4, SLC9A9, SLCO1B1, SLCO5A1, SLF2, SLIT2, SLIT3, SLX4, SMAD1, SMAD3, SMAP2, SMARCA4, SMIM8, SMOC1, SMOC2, SMTN, SMU1, SMURF2, SMYD2, SMYD3, SND1, SNRNP48, SNRPC, SNRPD3, SNTA1, SNTB1, SNTG1, SNX13, SNX27, SNX29, SNX6, SNX9, SOAT1, SOD2, SORBS2, SORCS1, SORCS2, SORCS3, SORL1, SOX17, SOX5, SOX6, SP1, SP7, SPAG16, SPARCL1, SPAST, SPATA2L, SPATA31E1, SPATA33, SPATA6L, SPATS2L, SPEF2, SPHKAP, SPIDR, SPINK8, SPINT1, SPIRE1, SPOCK3, SPON1, SPRED3, SPSB1, SPSB4, SPTA1, SPTBN4, SPTBN5, SRBD1, SRFBP1, SRGAP1, SRP72, SRPK1, SRRM4, ST18, ST6GALNAC3, ST8SIA6, STAMBPL1, STARD13, STARD3NL, STAT3, STAT4, STAT5B, STIM1, STIMATE-MUSTN1, STK10, STK11, STK24, STK3, STK31, STK32B, STK32C, STK38L, STK39, STK4, STK40, STON2, STOX1, STOX2, STPG2, STRN3, STXBP4, STXBP6, SUGCT, SULF2, SULT1B1, SULT2B1, SULT4A1, SUMF2, SURF4, SV2C, SVEP1, SVIL, SWAP70, SYCE3, SYCP1, SYK, SYNDIG1, SYNE1, SYNJ2BP, SYNPO, SYT1, SYT14, SYT17, SYT9, TAB2, TACC2, TACC3, TAF15, TAF1B, TAF3, TAF4, TAF5L, TAFA2, TAFA5, TANC1, TBC1D1, TBC1D21, TBC1D22A, TBC1D26, TBC1D2B, TBC1D31, TBC1D9, TBCA, TBCEL, TBCK, TBX10, TBX2, TCERG1, TCF19, TCF3, TCF7L1, TCF7L2, TCP11, TDO2, TECPR1, TECRL, TECTB, TEKTL1, TENM1, TENM2, TENM4, TERT, TESK2, TESMIN, TESPA1, TET2, TEX12, TEX36, TFAP2B, TFAP2D, TFB1M, TFDP2, TFF1, TFR2, TFRC, TGFB1, TGFB2, TGFBR2, TGFBR3, THADA, THBD, THPO, THRB, THSD7A, THSD7B, TIAM1, TIAM2, TIMELESS, TIMM21, TIMM23, TIMP2, TIMP3, TIPARP, TJAP1, TJP2, TLE4, TLL1, TLN2, TLR1, TLR10, TM7SF2, TM7SF3, TM9SF4, TMC1, TMC2, TMCO1, TMEM108, TMEM131L, TMEM132B, TMEM132C, TMEM132D, TMEM183A, TMEM201, TMEM213, TMEM233, TMEM258, TMEM263, TMEM39A, TMEM79, TMPO, TMPRSS15, TMPRSS4, TMPRSS6, TMTC2, TNFAIP3, TNFRSF11A, TNFRSF11B, TNFRSF13B, TNFRSF19, TNFSF11, TNFSF15, TNIK, TNIP1, TNKS, TNNT2, TNNT3, TNPO3, TNR, TNRC6B, TNS1, TNXB, TOGARAM1, TOMM40, TOP3B, TOPAZ1, TP63, TP73, TPO, TPTE2, TRAPPC11, TRAPPC9, TRDMT1, TRDN, TREM1, TRIM10, TRIM15, TRIM31, TRIM39, TRIM41, TRIM9, TRMT2A, TRMT9B, TRPM3, TRPM8, TRPS1, TSBP1, TSLIG3B, TSPAN11, TSPAN14, TSPAN15, TSPAN18, TSPEAR, TSPYL5, TTC3, TTC7A, TTC7B, TTL, TTLL11, TTLL6, TUBGCP3, TUSC3, TXNRD2, TYK2, TYRO3, UBA6, UBE2D2, UBE2E2, UBE2J1, UBE2L3, UBE2Q2, UBE2V1, UBE3C, UBE4B, UBLCP1, UBQLNL, UBR7, UBXN11, UBXN4, UCK2, UFSP1, UGGT2, UGT3A2, ULK4, UMOD, UMODL1, UNC13C, UNC5C, UPB1, UPK1B, UQCC1, URI1, UROC1, USF3, USH2A, USP14, USP3, USP40, USP43, USP47, USP8, UST, UTP25, UTRN, UTS2B, VANGL1, VARS2, VASH2, VAT1L, VAV2, VAX2, VEZT, VIT, VLDLR, VPS13B, VPS37A, VRK1, VRK3, VSTM1, VSTM2A, VWA3B, VWA7, VWA8, VWF, WAPL, WASL, WDFY3, WDFY4, WDPCP, WDR12, WDR20, WDR33, WDR37, WDR72, WDR82, WHR1, WHRN, WIPF1, WIPF2, WIPF3, WLS, WNK2, WNT16, WNT3, WNT3A, WNT4, WRN, WSCD2, WWC1, WWOX, WWP2, XIRP2, XKR4, XKR6, XKR9, XPO7, XRN1, XYLT1, YDJC, YEATS2, YES1, YJEFN3, YRDC, ZBP1, ZBTB11, ZBTB20, ZBTB38, ZBTB46, ZBTB7C, ZC3H3, ZC3H7A, ZC3HAV1, ZDHHC19, ZDHHC6, ZFAT, ZFP90, ZFP91, ZFPM2, ZFYVE28, ZGPAT, ZHX2, ZKSCAN3, ZMAT4, ZMIZ1, ZMYND11, ZNF112, ZNF207, ZNF229, ZNF276, ZNF282, ZNF300, ZNF311, ZNF318, ZNF366, ZNF385B, ZNF395, ZNF396, ZNF407, ZNF415, ZNF423, ZNF468, ZNF488, ZNF516, ZNF521, ZNF555, ZNF607, ZNF697, ZNF732, ZNF789, ZNF804B, ZNF81, ZNF83, ZNF831, ZNF844, ZRANB3, ZSCAN12, ZSCAN26, ZSCAN31, ZSWIM3, ZWINT
